Paper: PMC6465406 (part 1 of 2)
Source: Rummagene, which extracts columns of genes from supplementary tables. Genes are given as human symbols even where the study used another organism, and not in the table's order.

Column: 41598_2019_42292_MOESM5_ESM.xlsx-IPF_Unstimulated_versus_TGFB1-Gene_symbol
Caption: 10 lincRNAs and 14 antisense: Supplemental Dataset 4 and IPF fibroblasts (1424 genes including 1**5**)  Dataset 5 Differential gene expression in TGFß-stimulated IPF fibroblasts (MOESM5)
Genes (1315): UGGT1, SAMHD1, CCN1, IFIT2, PLP2, HECTD1, CSRNP1, KIF21A, UFM1, TM4SF1, COLEC12, TFPI2, INTU, PBX3, INHBA, SOCS2, FBXL22, PLAUR, AS3MT, COL15A1, ZEB2, PPP1R3C, SORCS2, SLC2A12, IRAG1, LMCD1, TGFBR3, CPM, NCOA2, MED14, ROCK2, NCKAP5, SYNJ2, PRXL2C, RND3, ITGA5, APOBEC3D, AKR1B1, CARD16, SRSF3, EMC7, ABHD17C, MRPL17, SELENOI, GSTM4, TRAF3IP2, SLC19A2, SEMA7A, CLEC2B, P3H2, STMN1, METTL13, PDE3B, FURIN, MTSS2, ACOX3, SLC35E1, BMP4, EFNB1, VSIG10, ANKLE2, KREMEN1, SMAD9, CDR2, MYO6, IRF2, PMM2, MYDGF, NUCB2, AFF1, ATP9A, FLNC, NRAS, CROT, SLC16A2, DNAJC3, SPCS2, RHOBTB3, ITGA11, ANK2, ATRX, MYLK, SBF2, BTG2, AUH, IFIH1, TSHZ1, WASHC2C, STAT2, CHURC1, CEMIP2, TFPI, TNIK, MTMR4, SLC7A1, GPX3, CCN2, PTCH1, PSPH, ARHGEF40, SCG2, IVNS1ABP, DNAJC1, NUMA1, WDR1, SOAT1, CENPN, SMAD3, GINM1, RHOQ, MTCH1, DDX60, ABCA8, MYO1E, ELL2, PLEKHO2, GRK5, VDR, NAV2, SESTD1, PSMD2, MB21D2, CNTNAP1, ST6GALNAC6, WFDC1, MIPEP, EPHA2, TRIB1, BDH2, SEC24A, TGFBI, SLC17A9, ATP13A2, SERPINB1, SCYL1, C11orf24, ALDH18A1, CEP162, MMD, LRRCC1, CAST, YWHAG, SHMT2, ALDH6A1, TMEM140, SLC25A27, GOPC, SRPX, NFIA, TMSB4X, SGCG, PLEKHG1, FRZB, TKT, ASNS, ENAH, HOMER1, FOXF2, SH3RF1, DAPK1, AK5, GSTA4, ALDH2, DYNC2H1, STING1, YRDC, TMEM87B, LAMA4, PLK3, MTSS1, PPME1, CLTCL1, BLZF1, SYNE1, ERN1, SETBP1, DUSP1, RNF217, DGKH, REV3L, ICE2, NNT, OGFRL1, ITGBL1, ASAP3, SOD2, PRR5L, DENND4C, PTX3, KRT18, SRPX2, TMEM268, LETMD1, PLAG1, FGL2, CAP1, PRRX1, PRKG2, LTBP4, SLC40A1, APOL6, EXTL1, ANXA11, DDX21, GLMP, PDGFD, COL5A1, PMP22, LY96, MFAP2, TAF13, SSR1, SLC9A7, SLC3A2, GRPEL2, DZIP3, COTL1, MANBA, ATOH8, SAMD5, KIT, CCDC167, COL5A2, DRAM2, PDGFRB, LRRC15, BCAT1, ADM, CFH, PDIA5, PRG4, FUZ, YARS1, FERMT2, ODC1, PSME1, BMP1, H2AC6, NOA1, KCTD3, FGF7, VPS13B, GPSM2, ADH1A, RIPOR3, TSLIG3A, TNNT2, PNRC1, PAPPA, CPEB4, NHERF2, CDH6, NPAS2, SLC38A4, MXI1, SHC3, GADD45B, DNAJB11, XRCC4, SLC30A7, SESN2, SIK1, SEMA3D, HEG1, LTBP1, ZNF277, RTKN2, APCDD1L, GYPC, CLIC3, SMARCC2, PLOD2, APOBEC3F, ANKRD28, SLITRK6, KCTD11, EHBP1, NBR1, LGALS3, GAS2L3, HDAC5, TAPBP, TNFAIP6, DNALI1, CASP8, NIPAL2, WDR19, ACOX2, ANKH, SMPDL3A, SCN2A, IER3, CHST11, SHQ1, FGF10, RNF141, FARP1, HMGN3, NARS1, LIFR, ADH5, ATRNL1, ARHGAP42, TSPAN9, GGCX, ETS2, STAT6, CD9, PSMD8, SLC38A6, DCLK1, DDB2, MBNL3, SLC43A1, PLD1, RNF24, PCK2, P3H4, C14orf132, BCL2L1, LIMK1, CAMK2N1, SPRY1, HDIP1, AQP1, BLID, P2RY1, FBN1, BTN3A2, SQOR, DNAJB5, TMEM35A, SEC61B, COL10A1, SCN7A, MXD1, CTPS1, DDX49, CUL4B, COPG1, TRIO, SNX2, PTGES, TNS2, CTSL, ENPP2, UBE2L6, CTSO, GLI3, ATG14, ATP5MC1, MR1, XPR1, GPX1, IRAK3, SMURF2, ARL5B, TYMS, HERPUD1, PCNX1, XBP1, FAM43A, ALDH1A1, HMGCL, PLPP3, NES, ULBP1, SLC25A13, KCNJ2, HLA-E, NXPH4, CA12, SEC23B, DENND1B, BHLHE40, CORO1B, MAN1A1, SLC44A1, PPP1R13L, RNF41, CYB5A, RPS6KA3, POMT2, CYRIA, MSN, APBB2, SELENOS, PARP4, C1R, FKBP14, GCLM, DDIT4, RNF213, ESM1, TBX2, ZFP36L2, DMD, AVEN, THRA, EPAS1, SLC43A3, SAP30, CAVIN1, GLI2, TSPAN13, LYST, PEG10, TPM2, CNIH2, KCTD5, DOLK, MAPRE1, ARHGAP31, G6PD, ALPK2, FMO4, PRKCD, KLHL41, SLC7A5, TMC7, CDC42SE1, HSBP1L1, WDFY2, SLC41A2, SH3PXD2A, EIF4B, CCL2, TMOD2, EFNA5, EXOC6B, NPEPPS, CREB3L1, LIMK2, HACD3, SGTB, UAP1, OSR2, DPYD, ADAMTS15, ADAMTS1, SEH1L, ETV5, TGFBR1, EIF3J, LSS, IRAK4, CAVIN4, ADHFE1, EDA2R, CCNG2, PARP14, LRP12, SNAI1, CALHM2, SPARC, CCNG1, COPE, FSTL3, RSPO2, NID2, OLFML2A, PKNOX2, RARRES1, ALDH1L2, LDB1, SFRP4, UGDH, PKN2, CALM2, FNIP2, HSPG2, CMC2, GFPT1, CTDSP2, DCUN1D5, A2M, IL6, ALDH1A3, HSD11B1, ACSS3, KDSR, CABLES1, EGFR, PLXNC1, ERCC2, XPC, ADGRA3, TWSG1, TXNIP, LRRTM2, FLNA, TIMM17A, MANSC1, TTC39C, SRPRB, KCNH1, NOTCH3, MYADM, ADAMTS5, SPTBN1, PTPRG, SLC25A32, PEBP1, CITED2, CD68, CASP4, OXA1L, HOXA5, ABCA9, SDC2, RCAN2, MRC2, CARS1, DCBLD1, PLCB4, PGD, CKAP4, NFKBIA, USF3, RAB23, FLOT2, HEBP1, APOBEC3C, SOCS3, EDEM1, RGS2, DIAPH2, COL4A1, RIPOR2, FTSJ1, P2RX7, ZNF460, ATP8B4, TLR3, NYNRIN, SAT1, WDR41, MED8, TMEM50B, RPL13A, SESN3, PGK1, SMPD1, MAPK6, TRIB3, RILPL2, LRRK2, SIAE, HSD17B6, CYBRD1, PDE7B, IGFBP4, OSBPL1A, SH3BGR, GNPDA1, GXYLT2, VLDLR, JADE2, FBXO32, PLEKHA6, TAX1BP3, DST, RDH11, IBTK, CERS5, ZNF281, DTX3L, STRADB, TMEM41B, PLEKHH2, CLDN23, TSKU, EXOSC9, TBX4, FARSB, EBPL, TGFB1, VEZF1, PLXNA2, NFIX, GUCY1A1, TANC1, SPOCK1, ADAM12, COMP, SEMA3A, ZDHHC7, PDGFRA, NALCN, SUCLG2, YIF1A, CSRP1, CAT, STOX2, DTX4, NCAM2, CLINT1, YPEL3, GLUL, ARMCX1, ACTN4, PSME4, SLC2A10, NUS1, HSDL2, CPNE7, PDE1A, PRKAR2A, NUAK2, TMPO, EDN1, APOL3, PPARG, POLR3D, GOLT1B, CREBRF, NDUFAF2, BICC1, DOCK11, SRF, IL6R, NUAK1, ACTR3, CCNA2, GTPBP2, PTPDC1, KLF10, ITPRIP, DENND4A, NF2, SIK2, LAMA3, RRAGB, MPPE1, GATA6, RBL2, PTGS1, PAWR, WDR18, IFNE, LRCH3, ARID5B, CC2D2A, FMNL3, CKS2, LRRC59, CBFB, MRTFA, ZNF106, VKORC1L1, PNP, MAK16, PERP, MAP3K2, MIMS2, PCMTD2, RIC1, BTG1, KCND2, RGS17, CLIC4, CSRP2, ANKRD52, LIF, IRS1, NDRG3, ZYX, C1RL, WBP1, QPCT, PDCD1LG2, PARP9, PAM, APOL1, TMEM106A, TNFSF4, SLC52A2, HGF, RPS6KA6, STS, TRANK1, KCTD16, RIDA, RNF150, ACLY, PTGS2, HSD17B11, MID1, TGFBR2, PLN, CDR2L, PLPPR2, TBX5, GFPT2, HOXB5, CAP2, EVI2B, ATP1B1, TEX2, MLLT11, TMTC1, DOP1B, KLHL24, RAB29, SYDE2, SLC35D1, KCTD12, HBEGF, SAV1, SCX, OXTR, ST8SIA1, NR2F1, TES, HSPA9, TIMP3, JUNB, ACO1, SLC35E2B, PCDHGB7, CORO1C, NPTN, VAMP5, CCBE1, CLCA2, GLIPR2, VEGFA, SLC38A5, NAV3, IFITM2, PDHB, PMEPA1, CENPE, ULBP2, FBLN5, MCAM, TUBB6, LMAN1, DERL1, DNAI3, S100A10, ACSL1, COG6, SSH2, SERPINH1, SUSD2, BLTP3A, LRRC32, HBP1, CH25H, SLC9A1, SIRPA, RGS4, SAT2, CHPT1, SRA1, CDC42EP3, TNC, SLC9A9, CCDC68, NEK7, NDEL1, HACD4, SASH1, MACO1, INTS13, ECI2, RAB8B, FAM171A2, CASP1, ECH1, SMIM10, MOGS, PLXNA3, ADGRD1, AJUBA, ENC1, EYA4, ZNF703, PIK3R1, AHNAK, TNFRSF12A, SPTLC3, NOX4, AGPS, GPD2, F2RL2, MICALL1, CREB3, LOXL4, HSPB1, PCDH18, FHL3, AHCYL1, AOX1, CDK2AP2, GM2A, ENPP1, P3H1, IGF2R, MAP3K5, GPR180, ANKRD36C, NIFK, SGCE, SDE2, PHYH, MAOA, COL11A1, RPS6KA2, HMCN1, MET, TRPA1, MAP3K1, MDM2, IFITM1, GOLIM4, NAP1L1, PRAG1, ABCA6, DPYSL3, SLC33A1, SNX25, DSEL, SLC20A1, TBC1D5, RAB3D, UTRN, CSF1, TTC13, DRAM1, MAN1C1, HTR2B, CEP170, AASS, BTN2A1, SYNE3, CLIC6, ADAMTS2, MICAL2, MVP, SH3BGRL2, IGSF10, HLA-DMA, PLAAT4, CACNB3, LIMS3, NAP1L3, FGF1, CDKN2B, LTA4H, ERMARD, SGSH, SRM, NABP1, ERMP1, RAB3B, CEBPG, PROS1, PXDN, ACVRL1, PFKP, CAMK2D, RAP2B, ANKRD29, TJP2, SLC15A3, PLXDC2, TRERF1, LMO7, SGPL1, CD274, GBP2, PAG1, ETV4, WWC2, SOD3, CPT1A, FZD4, NPW, S1PR1, FMO3, IFIT5, NDST1, GK5, XYLT1, B4GALT1, ARL6IP5, TOX, TDG, RAVER2, UGGT2, MAP3K12, NID1, SGCD, GUCY1B1, UBE2J1, IL6ST, RUSC2, ZBTB44, YIPF5, HMGB2, FLNB, KLF6, PDLIM4, LAYN, PHTF2, HERC6, CACHD1, S1PR2, ASS1, SEMA3C, CD109, PCYOX1, LRRC8A, PRPS1, HIF1A, P2RX4, PRKAR2B, MYH9, MYH11, FAM171B, IL11, DOCK1, MTHFD2, GOT1, IGFBP7, FIBCD1, AKR1C4, SGPP1, SPRYD7, UNC5B, PLEKHA5, HSPA5, WNT5A, SPTLC2, STK17B, PEDS1, AMIGO2, SELENBP1, ANKRD44, DIAPH3, HAPLN1, HSPA13, PHLDA1, NMRK1, ANTXR2, SLC7A8, HYOU1, CHAC1, SLC12A2, TTLL3, OLFM2, NT5DC3, BLVRB, ABHD2, CRY1, ARHGAP28, LURAP1L, TAGLN, ATF6B, KRT7, LYNX1, SCUBE3, DNAJC10, NGF, SERPING1, CDC42EP4, RASL11A, RCN3, CDH2, DGAT1, ADAMTS4, SCN1B, TACC1, CYGB, TBC1D2B, PTPRS, PCDH10, VWA5A, TXLNB, POLR1G, PPP2R1B, CCDC71L, FAM117B, GALNT16, LPCAT3, P4HA1, TXNDC16, SPATA6, FAM241A, WNT5B, HMOX1, ANKRD1, DOCK10, GALNT15, LAMB1, PEA15, AK4, TMEM45A, PGM3, ORAI3, LIN7A, DPP4, SIPA1L2, FAR1, MYL6, ZFYVE21, CREB3L2, OLFML1, PLPP4, MAP1A, CELF2, ALDH1B1, CILP, GALNT5, TGFB1I1, NME1-NME2, SGMS1, ZNF883, MFSD6, CDC25B, FGF2, DCLK2, NEK9, IGF1, ASPN, CTH, PDGFC, SMIM13, FAM180A, ARHGAP20, BOP1, SVEP1, RCBTB1, SEC23A, STT3A, NQO1, XPOT, MAF, SYTL2, TSHZ2, SEC14L2, SSR3, SLC38A1, VAMP4, DOCK4, SMCO4, ABCA5, SECTM1, TNFRSF19, EIF5, EVI2A, NFE2L2, UBL3, MORF4L2, IFITM3, SLC38A12, ADH1B, BTN3A1, TNFRSF21, FYCO1, LRRC37A2, AP4E1, PXDC1, SLC35D4, TSPAN2, RYBP, DRP2, NRP1, PRELID3B, IGBP1, MSRB3, ALDH3B1, LRRN4CL, SELENOP, GALNT10, TMEM237, RFLNB, VSTM4, IFI16, BDKRB2, HACD2, SNX29, SLC25A19, PRICKLE1, MAP3K8, MGST1, PLIN2, PHLDA2, OGFOD1, PHIP, RBM43, PHF3, SERTAD4, ELN, KAT6B, ZFAND5, TOB1, NFYB, NEGR1, H6PD, IARS1, ILK, ATP10D, RNF126, EIF6, JCAD, DPYSL2, PLCB1, STRAP, VCAN, LOXL3, AARS1, SH3KBP1, CNN3, CNKSR3, AIMP2, FICD, HAT1, STK39, ISLR2, TNS1, FKBP11, CHIC2, FLRT3, PEAK1, BHLHE41, CDS2, PGPEP1, SNAI2, GGCT, LOXL1, ADAM9, EPRS1, SYT1, BGN, RIOK1, PRKG1, CNST, COL4A2, LOX, ARRB1, SNX33, TUFT1, TUBB2A, ARHGEF6, COL1A1, BBS2, ZFP36, ANO3, FAXDC2, ULK2, BTBD2, TCF21, ABCC9, CYP3A7, USP24, ANGPTL2, PPIL1, ETV6, MYO9B, PPP1R15B, ZNF608, KITLG, BTBD8, ERRFI1, PLEKHM2, PIK3IP1, SMAD7, CPEB2, ITGA7, CLK1, MFSD12, DGKI, PPP1R12A, POGLUT2, TNFSF10, BCL6, ADAMTS16, ZMAT3, CAV1, PDIA4, KLF7, ADAM19, KIF26B, MYL9, STOM, RNF130, ACTC1, RPN1, SLC1A4, KANK4, EIF2S2, MEGF9, PDE5A, PTPN14, CARHSP1, MATN3, YBX3, HSPA4L, ATP6V1A, SKIL, CTDSPL, VAT1, IFIT3, TUBE1, HEXB, PYCR1, KATNAL1, PRKAB2, ACADSB, KLHL28, NIPA2, LYPLAL1, PCDH9, RASL12, GAB1, LDHA, ZCCHC24, ARK2N, SIX1, S1PR3, TP53INP1, SYVN1, SLC10A3, STK38L, PHLDB1, GSAP, RAB13, PDCL3, SFRP1, USP53, AFAP1, JAK2, PCDHGA10, CRLF1, CMPK1, CPNE3, FHL1, AKAP5, PTPRE, FRMD6, SMARCA1, VASP, CPNE8, SH3D19, COL3A1, KDELR3, EPHX1, CD44, FMO2, GPR37, PSAT1, SERPINE1, MCCC1, TMEM158, PSMB8, HIPK2, DEPP1, NT5DC1, PLOD1, ATP10A, ARHGAP12, EDIL3, GBP1, PRRC1, ENTPD7, STC2, TMT1A, MRTFB, SPOCD1, TOMM40, FXR1, ASPA, C2CD3, TMEM208, SNX30, DACT1, NEDD4L, ITGAV, SEC13, ADAMTS6, ITGB8, PNMA1, AKR1C2, CAVIN2, SEC61G, ADH1C, UBA7, ACTN1, ATP6V0A2, SOCS5, CNN1, CYCS, VEGFC, UBE2S, BCAS3, SLC2A1, FCHO2, TARS1, SLC6A9, MGAT5, IPO7, CARD6, EZH1, ATP6V0B, HMGXB3, SDC1, GTF2I, ALG3, BMPR2, ALDH3A2, MYO19, SLC22A3

Column: 41598_2019_42292_MOESM5_ESM.xlsx-IPF_Unstimulated_versus_TGFB1-Ensemble_Gene
Caption: 10 lincRNAs and 14 antisense: Supplemental Dataset 4 and IPF fibroblasts (1424 genes including 1**5**)  Dataset 5 Differential gene expression in TGFß-stimulated IPF fibroblasts (MOESM5)
Genes (1335): EDN1, HMCN1, BOP1, GFPT1, PRRX1, IFITM3, TES, SLC9A9, VCAN, DNAJC1, GUCY1B1, SERPING1, DYNC2H1, RHOBTB3, RNF126, PRKAB2, PEG10, GK5, DIAPH3, CSRP1, DTX3L, SLC15A3, ACTC1, PLPP3, CREBRF, ACOX3, SGSH, SEC61B, ATRNL1, TSPAN2, SLC25A13, SYNJ2, CAP1, EHBP1, JCAD, MAPRE1, YIPF5, ELL2, GGCX, HGF, CHURC1, HBEGF, SAMHD1, UBE2J1, SLC43A1, YWHAG, NUS1, ANK2, NIPA2, SPOCK1, P3H4, CTIF, HEBP1, MYADM, NCOA2, SPARC, BGN, TUBB6, LSS, NFYB, FUZ, PRKG2, PLEKHO2, CACNB3, ARHGAP28, ZMAT3, RAB3B, STRAP, CPEB2, TXLNB, CDKN2B, ALDH1L2, PDGFC, LIF, BCAS3, KRT7, YBX3, STK38L, ALDH3B1, PRAG1, SLC7A5, NUCB2, TOX, CNN1, SELENOS, SLC19A2, NRAS, SAP30, SOCS2, SLC2A10, TNIK, CA12, DOP1B, STK17B, GPD2, TNS2, IRAG1, CELF2, SCUBE3, KATNAL1, VWA5A, ZFYVE21, ATP10A, MEGF9, ESM1, BBS2, TMOD2, IGF2R, UAP1, HACD4, CH25H, YIF1A, IFITM1, HERC6, DTX4, COPG1, GOLIM4, OSR2, P3H1, RIDA, IGF1, RDH11, DOCK11, SRSF3, IL6, CKAP4, RASL12, PPME1, LGALS3, FSTL3, SLC40A1, GUCY1A1, PTX3, KIT, LRRC59, MYDGF, MSN, GNPDA1, MACF1, HDIP1, EIF6, AHNAK, AARS1, DCUN1D5, TSHZ2, AFF1, RPL13A, PGPEP1, RTKN2, MICALL1, CLK1, FMO2, RNF41, NT5DC1, APOL3, EIF2S2, CRLF1, PSPH, SPATA6, CYBRD1, FRMD6, TRERF1, ELN, APOBEC3D, PLD1, PHIP, SAMD5, USP53, UNC5B, LRCH3, LURAP1L, ABCA6, LRRC32, ADH1C, GLI3, RABGGTB, ERMARD, CARHSP1, SORCS2, HERPUD1, ZNF281, CDC42SE1, TARS1, UGDH, CSRP2, EVI2B, CHIC2, UBE2S, JAK2, SGTB, TRIO, FAM43A, C14orf132, LTA4H, GGCT, MYH9, OGFRL1, PGK1, KCNH1, IL6R, RGS2, PPP1R13L, HAT1, VSIG10, EFNA5, ACSS3, OXA1L, DNAI3, TMEM87B, SNX29, PCDHGA10, CACHD1, RILPL2, RAB23, LMCD1, COMP, METTL13, SLC30A7, ALPK2, SNX33, ZNF883, HSPA4L, ALDH2, DGKH, ALDH3A2, IVNS1ABP, C2CD3, SLC25A27, SH3BGR, HSP90B1, CPEB4, SLC38A6, SESTD1, MDM2, RSPO2, PCDH9, BLVRB, DDX49, IRAK3, TP53INP1, PBX3, VAT1, FAM117B, ANKRD28, ATP10D, EPHA2, CORO1C, GADD45B, BTN3A2, GOPC, SEC13, SDC1, ETV5, NUAK2, TMPO, SRPX2, CAV1, KCTD16, CPNE8, POMT2, ZFAND5, PLIN2, TAGLN, DENND10, PLAAT4, TAF13, GPR37, ARL5B, MTCH1, FBXL22, KITLG, CLEC2B, NGF, NMRK1, TAX1BP3, ANKRD1, PIK3R1, CASP4, CLIC3, LRRC8A, WNT5A, NEGR1, SLC2A12, CEP162, ITGB8, ARHGAP31, ISLR2, CRY1, PNRC1, PDE5A, IFIT3, ITGA1, PPP1R12A, NAP1L1, NPW, ATP9A, LOXL3, ZNF277, CCN3, EIF5, ADGRD1, DNALI1, OLFML2A, PTPRS, TGFBR1, UBL3, NFE2L2, BLTP3A, TMEM158, SRA1, MIMS2, ACVRL1, EPRS1, WDR41, XPOT, SLC20A1, CHAC1, HOMER1, ALDH1A1, SIX1, PCMTD2, PLAG1, TPM2, ABHD17C, ADAMTS6, RRAGB, DPYSL2, SLC17A9, CD274, UFM1, GPX1, APOL6, GABPB1, NBR1, OLFML1, LRP12, RGS4, ACTN4, PLAUR, SHMT2, RAB3D, FHL1, MRC2, CENPN, HMGXB3, TIMM17A, LDB1, HIPK2, HSD17B11, APBB2, RCBTB1, DCLK2, SGPP1, DENND4C, PHLDB1, NCAM2, NR2F1, SASH1, OSBPL6, DOCK10, GPR180, CCBE1, PARP9, PDGFD, SMURF2, SLC35D4, ATP6V0A2, BTG1, SSR3, TRAF3IP2, ADAM19, MACO1, DERL1, TGFBI, TANC1, TMSB4X, TKT, NDRG3, ICE2, FAM180A, AIMP2, TCF21, CD9, NARS1, MCCC1, LRRTM2, RAB13, LY96, PSMD2, PPP1R15B, P2RX4, ANKLE2, CKS2, RARRES1, MYO9B, SEMA7A, SDC2, RNF150, SLC41A2, CSF1, AVEN, UTRN, FARSB, MBNL3, CARD16, UGGT2, ZCCHC24, ZDHHC7, VAMP5, PAPPA, S1PR3, RNF130, KIF26B, MPPE1, LYST, SCYL1, ARHGAP42, SPOCD1, POLR1G, SEC24A, OXTR, NT5DC3, IFIH1, KCTD5, SELENBP1, CCDC71L, CAT, STING1, PTPDC1, USF3, GPX3, DUSP1, CNTNAP1, PELO, AK5, CDH6, ACTN1, DDX60, BMP1, CLIC4, MTSS1, ATOH8, TMC7, IRAK4, NFIA, GXYLT2, YARS1, AMIGO2, SCG2, CMPK1, AKR1C4, PRPS1, MED8, TRIM25, APOBEC3F, SFRP4, ADAMTS5, ADAMTS15, S1PR2, TUBB2A, CEBPG, HLA-E, ZNF608, NOX4, STC2, CYB5A, CPT1A, MANBA, DEPP1, SLC2A1, PFKP, ARHGEF6, SHC3, COL4A2, CLTCL1, HSPA13, SAT1, USP24, SGCE, ODC1, SHQ1, TNFRSF12A, CCNG1, GFPT2, CASP1, IRS1, SQOR, PDIA5, FMO3, MAOA, XBP1, HOXB5, PTGS2, TMEM268, LAMB1, ADAMTS4, IFNE, C1RL, FHL3, ADAMTS16, FABP5, KCTD3, PLEKHA6, DNAJC10, LRRK2, PHLDA1, SNX2, CAMK2N1, TNFRSF21, PDGFRA, EFNB1, HACD3, FKBP11, ARMCX1, PTGES, PAWR, SARS1, FBXO32, MIPEP, SMARCC2, PDGFRB, CDS2, PRG4, SIK2, POGLUT2, CABLES1, PSME4, CYCS, QPCT, IGSF10, CYGB, HDAC5, ZYX, ATP5MC1, NOA1, OSBPL1A, TNFRSF19, ADM, ZBTB44, NUAK1, VASP, TFPI2, KDSR, CDC42EP4, CNN3, CAVIN2, HSPA9, CAST, LYNX1, ERN1, CREB3, LAYN, BLZF1, EBPL, SSR1, ARK2N, CCN2, DGAT1, CEP170, VEGFC, NRP1, MAP3K5, ST8SIA1, MXD1, FBN1, DENND4A, INTS13, ADAM9, PEDS1-UBE2V1, SDE2, CAMK2D, GATA6, MYH11, HSPA5, ARL6IP5, ASNS, FGF2, PRRC1, NPAS2, HSDL2, ILK, PAG1, SLC33A1, NIPAL2, SMPDL3A, CDC25B, SMAD7, ECI2, TTLL3, AASS, ARRB1, FOXF2, TACC1, PDHB, STOX2, ASPN, IGFBP4, IPO7, TYMS, LTBP1, MYLK, DRP2, PLOD2, ATP13A2, TNFRSF1B, RIPOR3, SPTLC3, PCYOX1, FAM171B, CCDC167, CARD6, AHCYL1, SLC35E1, SLITRK6, TM4SF1, PRR5L, SLC1A4, UBA7, ADAMTS2, FLNA, FAR1, GALNT5, PEDS1, MANSC1, COL5A2, AK4, PPIL1, TRPA1, ANKH, PCDH18, SETBP1, B4GALT1, CROT, SEC61G, MMD, SAT2, ZNF460, SGMS1, C1R, SBF2, GSTA4, PTPN14, CDR2, HMGN3, FERMT2, TSKU, DGKI, LIFR, FRZB, YPEL3, TMEM41B, ENTPD7, NXPH4, CNIH2, SLC3A2, SGCD, WDR18, HSPA1B, RBM43, RPN1, KDELR3, A2M, STK39, TMEM208, ARHGAP12, WDR19, PARP4, ADHFE1, KANK4, ST6GALNAC6, SVEP1, GAB1, TWSG1, ANKRD36, BHLHE41, MAP3K8, PDIA4, CLINT1, PXDC1, FKBP14, HEXB, CERS5, FCHO2, MGST1, CD44, SYTL2, ITGA5, MYL9, SLC7A1, HECTD1, BHLHE40, PDE1A, CLDN23, PKNOX2, PEAK1, MYO1E, ERCC2, PLXNA2, PLEKHA5, ALG3, INTU, SH3BGRL2, DDIT4, FIBCD1, HAPLN1, SPRY1, PRKCD, HTR2B, ZFP36L2, SPTBN1, GPSM2, ETV4, ANKRD44, SH3D19, ACTR3, SCN2A, ULBP2, ADAM12, MGAT5, TXNDC16, TNC, HLA-DMA, SMIM10, ASAP3, UGGT1, SEMA3C, SSH2, ERMP1, P4HA1, IRF2, SESN2, SNAI1, CUL4B, SLC52A2, PRKG1, MAP3K2, PHF3, FGF1, KCTD12, COL11A1, SMPD1, CASP8, IFI16, ATP8B4, MVP, GALNT15, H2AC6, RBL2, JUNB, ARID5B, EGFR, CBFB, RCAN2, RIPOR2, RASL11A, DDX21, GOLT1B, EDIL3, CYRIA, NPTN, MFSD6, MAK16, AOX1, ABCA8, SYT1, COL10A1, RGS17, STAT6, NOTCH3, CPNE7, LMO7, BTN3A1, CHPT1, NES, RPS6KA6, LRRN4CL, EIF4B, ANXA11, RAB29, NUMA1, SMARCA1, CTPS1, FICD, SH3PXD2A, WNT5B, TUBE1, SLC38A1, LIMK2, TOB1, LOXL1, AKR1C2, CCNG2, TSLIG3A, NF2, MAPK6, VKORC1L1, LIMK1, SOCS5, LAMA4, TMEM140, LOX, TBX2, SERPINB1, CTSL, SH3RF1, ERRFI1, TNNT2, PPP2R1B, DCLK1, XPC, TBX5, IL11, SCX, TNFSF10, MXI1, TNFAIP6, TBX4, CD109, NDEL1, NYNRIN, EXOSC9, FSTL1, ACSL1, STMN1, PHYH, PLP2, SEH1L, BMP4, VPS13B, NCKAP5, LAMA3, CREB3L2, SIPA1L2, PRXL2C, WBP1, BICC1, BTBD2, SMAD9, PPP1R3C, KCTD11, CALHM2, NAP1L3, GCLM, REV3L, DOLK, HEG1, AUH, CARS1, ATP6V1A, SECTM1, CFH, DOCK1, KLHL28, XPR1, SERPINE1, ITGAV, CNST, ALDH6A1, KYAT3, ANKRD36C, DNAJB11, MICAL2, CTDSP2, AFAP1, NPEPPS, XYLT1, CENPE, AQP1, PLCB1, IGBP1, RNF24, RAP2B, TMEM50B, HSBP1L1, FAXDC2, COL5A1, PRICKLE1, WASHC2C, KLF7, CAP2, TEX2, PLEKHM2, RIC1, GOT1, STT3A, TTC39C, ITGA11, PGD, MSRB3, ABCA9, PSAT1, APOL1, SEMA3D, FLNB, SYNE3, CYP3A7-CYP3A51P, SCN7A, RPS6KA2, MTSS2, NQO1, FZD4, IFIT2, SEC14L2, SIRPA, GRK5, ASPA, TSPAN9, S100A10, MET, MED14, F2RL2, NAV3, FURIN, AKR1B1, SELENOP, NABP1, ACOX2, ULBP1, ENPP1, GTPBP2, PNP, EYA4, DRAM2, ADH1A, LETMD1, SLC12A2, TXNDC5, LYPLAL1, DDB2, SGPL1, MRTFA, HBP1, WASHC2A, MAP3K12, RYBP, EZH1, PMP22, DIAPH2, FMO4, AGPS, SERTAD4, NID2, SIAE, TLR3, NDUFAF2, NME1, PYCR1, TTC13, DST, ATP6V0B, VAMP4, TDG, ARHGAP20, DPYD, LTBP4, CPM, STRADB, SNAI2, VDR, P2RY1, BCAT1, ANO3, UBE2L6, IFIT5, OLFM2, CILP, MATN3, PEBP1, PPARG, BMPR2, PLOD1, GTF2IRD2, RNF213, VSTM4, GSAP, PIK3IP1, HMGCL, SPTLC2, CITED2, C11orf24, DACT1, FLOT2, DAPK1, KCNJ2, DNAJB5, TBPL1, PCNX1, SPRYD7, ACLY, RPS6KA3, PLPPR2, WWC2, SLC38A12, SLC44A1, HOXA5, MSTO1, ACADSB, ZNF106, ABCA5, MAP3K1, COL1A1, NEDD4L, ETS2, ADAMTS1, PTGS1, TNFSF4, GM2A, COTL1, PLK3, SYNE1, TMEM237, KCND2, PERP, CALM2, TIMP3, FAM241A, PNMA1, IFITM2, NDST1, PLCB4, ITGA7, MR1, DCBLD1, TRIM22, TGFB1, PLEKHH2, PMM2, KAT6B, GBP1, SCN1B, CC2D2A, HIF1A, CCN1, EVI2A, PCK2, ECH1, GAS2L3, SYDE2, PLXNA3, BTN2A1, BLID, SLC7A8, BTG2, SOCS3, DNAJC3, ADGRA3, AEBP1, MRTFB, CCDC68, IGFBP7, SRM, PDCD4, GTF2I, TMEM35A, WFDC1, HSPG2, KLF6, VEGFA, ZFP36, FTSJ1, TMT1A, FGF10, AJUBA, CLIC6, KRT18, CTNND1, HMGB2, NEK7, RAVER2, ASS1, PMEPA1, SYVN1, PARP14, STS, MAN1A1, CDR2L, COL15A1, SLC38A5, RNF141, CEMIP2, FMNL3, TFPI, PDCD1LG2, GARS1, CDK2AP2, NHERF2, TMTC1, CCL2, RHOQ, S1PR1, COL4A1, TJP2, PDLIM4, COL3A1, LIN7A, AKAP5, MFAP2, PHTF2, SLC43A3, TBC1D5, PDCL3, COG6, SLC38A4, FGF7, MORF4L2, FXR1, SLC22A3, ADH5, CNKSR3, ZEB2, PKN2, SUCLG2, ARHGEF40, FARP1, SLC35D1, SMIM13, MTMR4, FLNC, SRPRB, TBC1D2B, TRIB3, PTPRE, ALDH1B1, GLUL, CORO1B, PCDH10, OGFOD1, SPCS2, SAV1, SLC9A7, SNX30, GSTM4, NEK9, EXOC6B, PLN, MAP1A, GINM1, BDH2, TMEM106A, AP4E1, MRPL17, LOC102724428, MARS1, TMEM45A, TSPAN13, TRIB1, NID1, ALDH18A1, PXDN, SEC23B, ADH1B, PEA15, PIR, ANKRD29, NFIX, P2RX7, SKIL, DPYSL3, HYOU1, TXNIP, EMC7, ZNF703, EDA2R, SLC25A32, ABCC9, PAM, FGL2, INHBA, HMOX1, ATRX, TNS1, SLC25A19, EPHX1, CDH2, TUFT1, PLXNC1, SERPINH1, P3H2, PTCH1, HACD2, RUSC2, SEC23A, GALNT16, SRPX, PGM3, IBTK, SMAD3, ITGBL1, KLHL41, YRDC, ATP1B1, CHST11, SELENOI, EDEM1, NME1-NME2, WDFY2, HSD11B1, PRKAR2B, RCN3, TGFBR2, MYL6, VEZF1, DOCK4, LDHA, MID1, MYO6, SLC9A1, GRPEL2, LPCAT3, STAT2, ENAH, DMD, FYCO1, HSD17B6, SLC10A3, SMCO4, H6PD, SEMA3A, GLI2, FNIP2, CMC2, TSHZ1, KREMEN1, SLC16A2, PRELID3B, VLDLR, ACO1, PLEKHG1, PDE7B, RIOK1, PSME1, ITPRIP, SOD3, RNF217, NOP53, CCNA2, ENC1, KIF21A, LMAN1, ANKRD52, GALNT10, NNT, SH3KBP1, JADE2, BCL2L1, MFSD12, SLC6A9, NAV2, FLRT3, WDR1, GBP2, DENND1B, SNX25, GLIPR2, TOMM40, CPNE3, PRKAR2A, COLEC12, DZIP3, MAN1C1, KLF10, CTDSPL, BDKRB2, ULK2, GYPC, CAVIN4, PROS1, STOM, LOXL4, VMP1, POLR3D, SOAT1, ALDH1A3, EXTL1, CAVIN1, IARS1, LRRCC1, LRRC15, SESN3, CSRNP1, CTH, FAM171A2, CLCA2, MAF, ENPP2, MLLT11, HSPB1, ROCK2, TGFBR3, NALCN, SUSD2, RFLNB, ANTXR2, SRF, MB21D2, G6PD, APOBEC3C, AMOT, ANGPTL2, NIFK, MTHFD2, COPE, PDE3B, ETV6, ABHD2, THRA, TRANK1, DPP4, CREB3L1, GLMP, SGCG, RAB8B, MCAM, APCDD1L, ATG14, EPAS1, BCL6, KLHL24, RND3, SFRP1, PCDHGB7, CDC42EP3, TGFB1I1, EIF3J, NFKBIA, XRCC4, IL6ST, DRAM1, PSMD8, MOGS, SLC35E2B, PLXDC2, FBLN5, PLPP4, PTPRG

Column: 41598_2019_42292_MOESM7_ESM.xlsx-Unstimulated_Control_versus_IPF-Gene_symbol
Caption: genes including 2 lincRNAs (LINC00960 and LINC01140) that were increased in IPF (Supplemental Dataset **7**)  Dataset 7 Differential gene expression between non-stimulated control and IPF fibroblasts (MOESM7)
Genes (91): CFH, RCAN2, MCTP2, EFNA5, FGL2, TIMP3, FBLN2, EDIL3, SCN7A, RGS2, JAM2, KITLG, LRRC2, LY96, FLRT3, TWSG1, HSPA2, CADM1, ROBO2, HLA-B, NHERF2, BRINP3, ARL4C, TSHZ2, PLPP3, ZNF697, SH3D19, GOLM1, MYO1D, CASS4, DUSP1, RCN3, MFSD6, FLRT2, PMAIP1, HS3ST3B1, SCG2, S1PR2, PTPN3, SCARA3, CPE, LXN, GEM, FZD7, JUNB, PCDHB5, TMEM130, IGFBP5, PRUNE2, RECK, IL16, STC2, LRRN4CL, PCDHB10, PLK2, TGFB1, GRIK4, CERS6, CDH11, DAPK1, MEDAG, SFRP1, CCL11, NET1, CSTA, SPTBN1, HTR2B, FZD4, TMOD1, PCDHB2, OLFML1, FOXD1, NFASC, EMP1, SVEP1, CA11, CXCL8, GDF10, TCF21, ADGRD1, RARRES1, PLN, CFD, EGR1, DIRAS3, KCNJ2, DTX4, SLC1A5, VDR, ARHGAP42, XRRA1

Column: 41598_2019_42292_MOESM7_ESM.xlsx-Unstimulated_Control_versus_IPF-Ensemble_Gene
Genes (87): SCARA3, ADGRD1, NFASC, TWSG1, EMP1, CASS4, FZD7, CXCL8, RCAN2, ARL4C, CERS6, BRINP3, DUSP1, JAM2, IGFBP5, LXN, PLN, PTPN3, CSTA, EFNA5, PLPP3, SLC1A5, EDIL3, LY96, MFSD6, NHERF2, SFRP1, SH3D19, PCDHB5, PCDHB10, FLRT3, CCL11, PRUNE2, DTX4, TMEM130, ZNF697, TIMP3, OLFML1, S1PR2, SCG2, PCDHB2, CA11, FGL2, DAPK1, TCF21, HS3ST3B1, TGFB1, HTR2B, CFH, MYO1D, VDR, SVEP1, GEM, MEDAG, RARRES1, MCTP2, NET1, STC2, PMAIP1, RCN3, FZD4, PLK2, RECK, SCN7A, XRRA1, GOLM1, GRIK4, FBLN2, LRRC2, GDF10, DIRAS3, ROBO2, EGR1, RGS2, CDH11, IL16, JUNB, FLRT2, KCNJ2, KITLG, CPE, HSPA2, TSHZ2, LRRN4CL, SPTBN1, TMOD1, CADM1

Column: 41598_2019_42292_MOESM1_ESM.xlsx-Supplemental_Table_7A_-_DiffBin-Overlapping_Genes; 41598_2019_42292_MOESM1_ESM.xlsx-Supplemental_Table_7A_-_DiffBin-Unnamed_6
Caption: were reflected at the epigenetic level. To this end we examined the histone modification H3K4me**1**  Dataset 1 Table showing ChIPseq H3K4me1 binding in control and IPF fibroblasts (MOESM1)
Genes (181): ANO4, ERC2, FGD2, SEMA4B, AKAP7, LDLRAD4, LEF1, WWOX, IL16, GALNT13, NECTIN2, HERC2, ROBO2, IFT122, RARB, TNFRSF11A, CHL1, CTTNBP2, ANKRD44, OPCML, SLC39A11, PPFIA2, IFT57, TEX264, ZFAT, CAMK1D, XDH, PRKAR1B, KRT15, RALYL, FHOD3, MYH11, GASK1B, NUAK1, TSPAN17, NALCN, CLRN3, NEU2, TVP23C-CDRT4, CSMD2, TCF20, ATP2B2, PRR5L, PREX1, TSHZ2, SRGAP2C, EPHB1, SLC15A4, SAE1, SHC3, FRMD4A, TMTC2, XXYLT1, TOM1L2, CRACD, SLC35D4, CD200R1L, NLGN1, LYRM4, SELENOP, RHBDD2, FAM20C, TEC, SYT11, PLXDC2, PRKN, ING5, TMEM120B, PTS, PRTG, SPON1, RNLS, XPO4, SCD5, RBPMS2, PDE7B, PLEKHM3, TNIP3, VPS35L, NCKAP5, PCOLCE2, DGKD, EDIL3, WDFY4, CHST15, NEBL, LHFPL2, FAM167A, FAM114A2, KDM4B, SORCS2, LRRC1, BEND4, CCSAP, CASZ1, NEURL1B, EOGT, MTUS1, AP1G2, STAT5B, PACRG, BCL11A, FAM3D, VAV2, IL36R, CLEC16A, LRMDA, HDAC4, PPFIBP2, NTSR1, DNAJC18, GNAZ, WDR27, GALNT18, LPCAT4, TPCN2, HS1BP3, MYH15, MAP7, ST6GAL1, CUBN, ACBD6, WWP2, RNF150, TMEM63A, PTPRR, ELMO1, CDH1, IQCM, GABBR2, CGNL1, FOXN3, PRDM16, IKBKB, KDM3A, SLC9A9, ALDH1A1, SMARCA2, EPDR1, PTPN3, ABTB3, HTT, SEMA6D, DSCAM, ZBTB46, RERG, SLC31A1, EIF3E, PCIF1, PLCH1, PLEKHG3, DCAF4, CADM1, RAP1GAP2, PCSK2, CUX1, MRAP, SLC2A12, ABCC1, ITIH5, TNK2, ADGRD1, DEPDC5, TTC13, NCOR2, SPATA32, PRKCE, TACC2, CACNA2D3, PKP1, CTNNA2, RCAN2, COG6, ETV5, ADAM12, FLI1, TJP2, PTPRF, DCLK2, MYO1D, DAPK1

Column: 41598_2019_42292_MOESM1_ESM.xlsx-Supplemental_Table_7A_-_DiffBin-Nearest_Gene
Caption: were reflected at the epigenetic level. To this end we examined the histone modification H3K4me**1**  Dataset 1 Table showing ChIPseq H3K4me1 binding in control and IPF fibroblasts (MOESM1)
Genes (360): EFCAB11, POLB, LHFPL6, ZMAT3, FAM107A, MMS22L, SLCO4A1, USP40, PEX5L, OR1D5, PYGO1, RRAS2, SLIT3, SYT13, KCNV1, RAB4A, CAST, S1PR3, ANKS6, KCNJ3, DUSP6, FOXL3, NUTM1, JUN, CNTN6, ABCC6, OPRM1, C1orf198, APCDD1, DAOA, TPGS2, FOXL1, ACAP2, NSMCE4A, MALRD1, SMIM38, CCL8, NBPF19, ARGLU1, KIT, ZC3H15, KRT13, CDH26, CNTNAP5, SUPT3H, UHRF1, RAD54L2, FMNL1, HS3ST3B1, PTPRO, SGCG, C16orf95, DEXI, TBPL1, TRIQK, AFAP1, CTAG1B, DUSP1, NTM, NAALADL2, SMIM2, TINAGL1, LBH, CXCL12, VLDLR, DCTN6, GADL1, OR1J1, DCLK2, TNNT2, SEC13, APIP, MRPL39, PABPC1, IFNE, RTL1, PTPRS, NFAM1, FXN, TOMM40, ARRDC4, PDIA6, FKBP15, NME8, SEC31A, GK2, CFTR, NOAZFP, LRRC18, LYPD1, GLIS3, SSTR2, TOP2B, SLX9, RARB, PDGFRL, SLITRK6, GHDC, VCPKMT, SF3B1, C1orf94, LRRC4, CHMP3, EIF4E1B, GAS2L3, PLOD2, PTPRE, PKP1, BLK, SLC24A5, CDRT4, LRRCC1, GON4L, VPS13C, PLEKHA1, GDF7, ARL4C, IGSF1, TCF12, CD200R1, TSHZ2, CPE, SREBF1, PEX14, CTTNBP2NL, TMEM98, TWIST2, MTCH1, CLUH, MYCBP2, PRICKLE1, ITGB8, FGF9, GCOM1, IGFBP3, CDK5RAP2, YWHAH, TANGO6, HS6ST1, KY, AGPAT4, RUNX1T1, APOBEC3H, ANKRD55, NECAB3, RHO, CCP110, ADGRF1, POU2AF1, TMEM174, ARSB, PRR35, LAT, ELP3, CCDC167, CTSL, EPHX1, GLT1D1, TTLL7, FANK1, SPTB, SOX11, POTEM, TXK, MTFR2, DPYD, MIS18BP1, TRPC1, HADH, COL12A1, KIF20B, ENPP5, CSNK2A3, ZNF717, SLC6A15, ZNF365, RPL39L, FOXN2, LIPJ, SH3TC2, PAPOLG, KCTD16, MINDY4, SPATA24, KHDRBS3, MCTP2, NT5C1B, POR, KCNJ1, TMEM132C, RELCH, SLC2A4RG, NEBL, MUC4, RCAN2, SCP2D1, CPXM2, CCDC152, SERTAD4, ITIH2, LEF1, ZC3H11B, GAS1, ASPH, COMMD9, ZNF335, RAP2A, RSU1, SLC30A9, OLFML1, AFF3, CNBD2, PWP1, TPM1, NBPF10, MFAP3, GRK4, SARAF, C6, HHLA2, SST, TMEM144, OSR1, ZNF503, NR2F2, EEF1AKMT1, HNMT, RHOF, GPR141, ADAMTS19, RAB36, NTF3, BMP4, USP24, SRD5A2, OAZ2, CXADR, PRB1, IGFBP7, PGM1, FARS2, SAMD11, C6orf120, CIBAR1, PLAAT2, FAM107B, URB1, NOL10, MLIP, CIB1, ACSS3, RUMY2, ADGRL2, OCA2, CEP192, LRRTM1, SH2B2, PCP4, SOSTDC1, KITLG, PAX1, TMEM72, EPB41L2, RANBP3L, BCO2, EMC2, ARFGEF2, KDM4A, RAN, STARD5, GRIA1, CLEC3A, CEP135, BACE2, KCNMA1, SRBD1, GPR37L1, GTF2F2, NTMT1, MARCKS, STRIT1, NXPE2, CKAP4, GYPE, NUAK1, EPB41L4B, HMGB4, THTPA, METTL25, HAPLN1, TMF1, SIRPA, SPRED1, XPNPEP1, GPAM, TUSC1, DGKG, MYOCD, FHIT, PTPRB, ALDH1B1, CDC123, ARRDC3, MARF1, MAT2B, AMPH, CYP1B1, PTPN20, LRTM1, CCT8L2, PSD4, ROBO2, NOB1, NGEF, POTEG, IL1R1, D2HGDH, IL12B, ITGBL1, FZD7, P2RY1, RBBP8, NUF2, LRBA, TMC1, THRB, PCOLCE2, IRF2BP2, MAP3K5, SPATA16, ARHGEF16, QSOX1, BFSP1, PDGFA, ATP10B, NDNF, CCDC66, PSMD7, ZFYVE1, EDIL3, HS3ST3A1, DIPK2A, CRYGD, SLC10A2, CD93, GRHL2, ZNF217, GPR149, BBC3, CD69, BRD3OS, CFAP20DC, PON1, NDFIP2, MAP3K7, OTOR, ARHGEF28, PRKN, GGTLC1, COL6A5
